Paper: PMC11090354
Gene lists read by software from the paper's tables and supplementary files (Rummagene). Names were converted to human gene symbols, whatever the organism studied; row order is not kept.

Column: pone.0302753.s003.xlsx-Sheet1-Supplementary_table_3_The_information_of_the_85_differentially_expressed_genes
Genes (85): AIF1, AIM2, APOBEC3G, BATF, BCAT1, BCL2A1, BIRC3, CCL3, CCL4, CCL5, CCR5, CCRL2, CD2, CD247, CD27, CD38, CD3D, CD3G, CD48, CD5, CD52, CD53, CD6, CD68, CD69, CD83, CHIT1, CTSZ, CXCL2, CXCR4, CYBB, EVI2A, EVI2B, FADS2, FCN1, FGR, FYB1, GAL, GBP1, GPR171, GPR18, GPR65, GZMA, GZMB, HCLS1, HLA-DOA, IFI30, IL2RG, IL7R, IRF8, ITGA4, ITGAL, ITGAX, ITGB2, ITK, JAK3, JCHAIN, KMO, KYNU, LAPTM5, LCK, LCP1, LILRB1, LIPA, LPXN, LTB, LY96, MMP9, NCF1, OAS2, PDE6G, PLEK, PRKCQ, PTPRC, RGS1, RHOH, SASH3, SH2D1A, SLA, SLC7A7, SPP1, SRGN, STAT1, TCHH, TRAF3IP3
